Paper: PMC5025248
Source: Rummagene, which extracts columns of genes from supplementary tables. Genes are given as human symbols even where the study used another organism, and not in the table's order.

Column: pone.0162622.s007.xlsx-S4a_snoRNAs-protein_coding_gen-Unnamed_1
Caption: 449 (i.e., > 50%) snoRNAs mapped to the intronic regions of protein coding genes (**S4A Table**)  List of snoRNAs embedded within protein-coding genes and snoRNAs harboring miRNAs and piRNAs.snoRNAs are known to arise from the intronic regions of protein-coding and non-protein-coding genes. In this study, we observed that of the 768 snoRNAs profiled from breast tissues, 449 snoRNAs (i.e., > 50%) mapped to the intronic regions of protein-coding genes (S4A Table). S4B and S4C Table represent snoRNAs harboring miRNAs and piRNAs, respectively.(XLSX)  Click here for additional data file
Genes (289): AAK1, ABCC4, ABL2, ABTB3, ADAM9, AGBL1, AGBL4, AHSA1, AIMP2, AKAP12, AKR1C3, ALDH3A2, ALPK2, ALPK3, AMD1, AMMECR1, ANKRD27, AP1B1, AP1G1, ARHGAP42, ARHGEF4, ASAP1, ASCC1, ASTN2, ATG16L1, ATP2B4, ATP5F1B, ATP6V0E1, BCAP29, BCL2, BICDL1, BLM, BRAT1, BTBD9, C1orf141, CA14, CACNG3, CARMIL1, CATSPERB, CCAR1, CCDC141, CCDC158, CCDC25, CCNB1, CCNB1IP1, CCT6A, CFAP300, CFAP70, CGN, CHD3, CHD4, CHD8, CHRDL2, CKAP5, CLTCL1, CNOT1, COG7, COP1, COX10, CPEB3, CSTF2, CUX1, CWF19L1, DCP1A, DDX11, DDX55, DDX60L, DENND4A, DGLUCY, DIPK1A, DKC1, DNAAF9, DNAH12, DNAH8, DNAJC16, DNAJC27, ECT2, EDA, EEF1B2, EEF2, EIF1AX, EIF3A, EIF4A2, EIF4G1, EIF4G2, EIF5, ELMO1, EP400, EPRS1, ETFDH, EXD3, EXOC6B, FANCC, FASTKD4, FBXW10B, FGF12, FILIP1, FKBP5, FMN1, FOCAD, FOXK1, FOXK2, GCM1, GNL3, GNRHR, GPN1, GTF2A1, HAUS6, HSPA8, HSPA9, HTR2C, IARS1, IGF2BP3, IL2RA, ILRUN, INPP5B, INTS7, IPO7, KANSL2, KCNE1, KDM2A, KHDC4, KIAA2012, KIF9, KPNA4, LAMC3, LARGE1, LBHD1, LRCH2, LRTOMT, LYN, MAGED2, MALRD1, MAN1B1, MBD2, MED24, METTL5, MIB1, MOGAT1, MROH5, MRPL3, MYLK, N4BP2, N4BP2L1, NALF1, NAP1L4, NAV2, NBEAL1, NCALD, NDC1, NFATC3, NLGN4X, NOL11, NOP53, NOP56, NOP58, NSD2, NUCKS1, NUCLEOLIN, NUDT13, NUP210L, NUP98, OCLN, ODC1, OSCP1, PAQR5, PARP16, PCNA, PDE5A, PHB2, PHETA2, PHLPP2, PLCB1, PLCD4, PLD1, POLA1, POR, POU6F2, PPME1, PPP1R14C, PPP1R8, PPP2R5A, PRPF39, PRPSAP1, PRRC2A, PRRC2B, PTCD3, PTN, PTPRM, PUM1, RAB3GAP1, RAB3GAP2, RABGGTB, RACK1, RAMP1, RANBP1, RAP1B, RARB, RBMX, RC3H2, RGS22, RNF114, RNF149, RNGTT, RPGR, RPL10, RPL12, RPL13, RPL17, RPL18A, RPL23, RPL23A, RPL27A, RPL3, RPL30, RPL32, RPL37, RPL39, RPL4, RPL7A, RPLP2, RPS11, RPS12, RPS13, RPS2, RPS20, RPS3, RPS3A, RPS8, RPSA, RRM2, SACK1A, SF3B2, SF3B3, SKAP1, SLC25A3, SLC29A3, SLC2A13, SLC37A3, SMCHD1, SNRPB, SNX5, SOD1, SPAG9, SPATA16, SRCAP, STAB2, STIM1, SVIL, SYBU, TAF4B, TBC1D19, TCF12, TCP1, TEAD1, TEX11, TEX14, TIMM23B, TIPIN, TLK1, TMC1, TMEM107, TMEM167A, TMEM217, TNPO2, TOMM20, TPT1, TRO, UBAP2, UBAP2L, UBR5, UCHL5, URB1, USH2A, USP32, USP34, USP49, VPS13D, VPS29, WDR17, WDR43, WIPF3, XPNPEP3, XPO5, XPO6, ZBED3, ZMYM4, ZNF157, ZNF275
